Source: Rummagene, which extracts columns of genes from supplementary tables. Genes are given as human symbols even where the study used another organism, and not in the table's order.

Genes (26): FGF12, RYR3, NUMA1, GRIA3, CLTC, METTL13, ANK1, CRKL, LPAR1, RNASET2, MAP2K2, RCSD1, MSN, NAV3, ZBTB7A, DLG2, ZC3H15, C9, PDCD1LG2, HES1, CD274, FLNB, TRIM28, WDR90, KMT2A, IGLL5
Column: DM2017-6870614.nxml--Left_partner
Caption: fusions detected in each RM-HNSCC patient of our selected case material are reported in **Table 1**  Presence and main characteristics of gene fusions detected in each RM-HNSCC patient of our selected case material; see [10] for clinical pathologic characteristics of the patientsPICALMRPS6KB1PDCD1LG2IGLL5MB21D2DNM3MPZL1GRIA3ENSG00000253288ENSG00000245384MSNRCOR1RHOT2KAT6AMAP2K2NAV3ITGAV

Genes (15): RHOT2, RPS6KB1, MPZL1, PICALM, NAV3, RCOR1, GRIA3, IGLL5, MB21D2, MAP2K2, PDCD1LG2, DNM3, MSN, KAT6A, ITGAV
Column: DM2017-6870614.nxml--Unnamed_4

Paper: PMC5702394
